Paper: PMC9905713
Source: Rummagene, which extracts columns of genes from supplementary tables. Genes are given as human symbols even where the study used another organism, and not in the table's order.

Column: Table_1.docx-0-Target
Caption: San Francisco, CA. The antibody panel used, clones and metal tags are provided in **Supplementary Table 1**  Click here for additional data file
Genes (29): B3GAT1, CCR2, CCR4, CCR6, CCR7, CD14, CD163, CD19, CD24, CD27, CD28, CD33, CD38, CD4, CD40, CD86, CEACAM8, CXCR3, CXCR5, IL10, IL3RA, IL6, IL7R, KLRB1, MRC1, NCAM1, PTGDR2, PTPRC, SDC1
